Paper: PMC8477535 (part 21 of 25)
Gene lists read by software from the paper's tables and supplementary files (Rummagene). Names were converted to human gene symbols, whatever the organism studied; row order is not kept.

Column: 12943_2021_1419_MOESM16_ESM.xls-C8_KC-1-Unnamed_0; 12943_2021_1419_MOESM16_ESM.xls-C8_KC-1-Gene
Caption: the type-1-associated chemokines CXCL9 and CXCL10 in myeloid cells, fibroblasts and endothelial cells (Tables S14-S**15**)  Additional file 16: Table S15
Genes (489): ACAA1, ACAP2, ACP5, ACTB, ACTN1, ACTR3, ADAM15, ADIRF, AFF4, AK3, ALDH2, ALDOA, ANK3, ANP32B, ANXA1, ANXA11, ANXA8, AP2S1, APOE, APP, APRT, AQP3, ARF5, ARPC1B, ATF3, ATF5, ATOX1, ATP1B3, ATP5MC1, ATP5MC3, ATP5ME, ATP5MF, ATP5MK, ATP5PF, ATP6V0B, ATP6V1F, AUP1, BCLAF1, BHLHE40, BOLA3, BRD2, BTG2, BTG3, C11orf98, C19orf33, C1QBP, CA2, CARHSP1, CASP1, CBR3, CCDC124, CCDC85B, CCL27, CCNL1, CD47, CD59, CD9, CDC42EP1, CDCA4, CDCA7, CDH3, CENPU, CFL1, CHD2, CIAO2B, CIB1, CIDEB, CIMAP1B, CITED2, CLEC2A, CLIC1, CLTB, CNN3, COMTD1, COX5A, COX6B1, COX7A2, COX8A, COXFA4L2, CRIP1, CRIP2, CSTA, CSTB, CTBS, CTSC, CTSL, CXCL13, CXCL14, CYC1, DAPL1, DBI, DDIT3, DDT, DDX5, DEGS1, DEK, DHRS7, DMKN, DSP, DST, DUOX1, DUOXA1, DUSP1, DUSP2, DUT, DYNLL1, EEA1, EEF1A1, EIF3F, EIF3L, EIF4A3, EIF5, EIF5A, ELF2, ELOB, ENO1, EPHB6, EPHX2, ETHE1, EWSR1, EXOC3, FABP7, FBXW7, FERMT1, FKBP1A, FNBP4, FNTA, FTH1, FTL, FUS, FXYD3, GADD45B, GADD45GIP1, GAMT, GAPDH, GATA3, GATM, GBP1, GBP2, GFUS, GINM1, GLUL, GNPTG, GOLGB1, GPNMB, GPR15LG, GPX2, GPX4, GRSF1, GSTP1, GTF2B, GUK1, H1-0, H1-10, H1-4, H2AX, H3-3B, H4C3, HAX1, HEBP2, HELLS, HERC6, HIGD1A, HINT2, HLA-A, HLA-F, HMG20B, HMGA1, HMGB1, HMGB2, HMGN1, HNRNPA1, HNRNPAB, HOXA9, HP1BP3, HSBP1, HSBP1L1, HSPA2, HSPB1, HSPE1, ID1, ID2, IDH2, IER2, IER3, IFI27, IFI44L, IFI6, IFIT3, IFITM2, IFITM3, IL33, INSIG1, ISCU, ISG15, ISOC2, ITM2B, JPT1, JTB, JUN, JUNB, KAT8, KCNK7, KCTD1, KIF2A, KLF5, KLK11, KLK8, KRT1, KRT10, KRT14, KRT15, KRT16, KRT17, KRT6A, KRT6B, KRT6C, KRTDAP, LAGE3, LAMTOR2, LAMTOR5, LDHA, LDHB, LGALS3, LGALS7, LGALS7B, LRRC59, LRRFIP1, LRRFIP2, LTB4R, LTF, LY6D, MACROH2A1, MAFB, MAP1B, MAP1LC3B, MBP, MCM3, MCM5, MCM6, MCM7, METTL26, METTL9, MICOS10, MICOS13, MICU2, MIF, MMP28, MPG, MPST, MRPL27, MRPL34, MRPL41, MRPL52, MRPS21, MRPS26, MRPS34, MRPS6, MT-ATP8, MT-ND1, MT-ND4, MT-ND5, MT1E, MT1F, MT1G, MT1H, MT1M, MT2A, MTDH, MTLN, MX1, MYDGF, MYL6, MZT2A, MZT2B, NACA, NAMPT, NCBP2AS2, NCOA7, NCOR1, NDFIP1, NDRG1, NDUFA3, NDUFB2, NDUFB7, NDUFC2, NDUFS6, NEDD8, NFE2L2, NFIX, NFKBIA, NFKBIZ, NHP2, NIBAN2, NIPSNAP2, NME1, NME2, NMU, NOL7, NOP10, NOP53, NOP58, NR3C1, NR4A2, NSD3, NT5C, NUCLEOLIN, OAT, P4HB, PCNA, PDAP1, PDIA3, PDPN, PDZK1IP1, PERP, PFN1, PGAM1, PGLS, PHF3, PHGDH, PHLDA2, PIAS1, PITHD1, PKM, PKP1, PLA2G3, PLIN3, PLLP, PLP2, PLSCR3, PMAIP1, PMP22, PMPCB, PNISR, PNN, PNPLA2, PNRC1, POLDIP2, POLR2L, POMP, PON2, PPA1, PPDPF, PPIB, PPIC, PPM1G, PPP1CC, PRELID1, PRSS3, PRSS53, PTP4A1, PYCARD, PYURF, RAB10, RAB25, RAB4A, RABAC1, RANBP1, RASD1, RBM17, RBP1, REEP4, REL, RHOB, RING1, RNASET2, RNPEP, ROMO1, RPL10A, RPL13, RPL13A, RPL22L1, RPL27A, RPL3, RPL4, RPS18, RPS2, RPS20, RPS27, RPS29, RPS6, RRAGA, RRM1, S100A10, S100A11, S100A14, S100A16, S100A2, S100A6, S100A7, S100A8, S100A9, SBSN, SEC11C, SEC61B, SEC61G, SELENOP, SELENOW, SERF2, SERP1, SERPINB1, SERPINB12, SERPINB3, SERPINB4, SF3B1, SF3B4, SH3BGRL3, SIGMAR1, SLC25A39, SLC39A1, SLPI, SMARCB1, SMC2, SNAI2, SOD1, SON, SOSTDC1, SOX4, SP100, SPRR1B, SPRR2A, SQSTM1, SRD5A1, SRSF5, SSRP1, STMN1, SUB1, SULT2B1, SURF1, SYNE2, TBCA, TC2N, TCF4, TFAP2A, TFDP2, TFG, TIMM13, TIMM8B, TIMP1, TINCR, TK1, TMA7, TMED2, TMEM123, TMEM141, TMEM160, TMEM256, TMEM40, TMPRSS4, TMSB10, TNFAIP3, TNFRSF18, TOB1, TOMM5, TPI1, TPPP3, TRAPPC5, TRAPPC6A, TRIR, TSC22D1, TSEN34, TSPO, TUBA1A, TXN, TXNDC17, TXNIP, UBA2, UBC, UBE2B, UBE2E3, UBE2G1, UBL5, UNC119, UQCR10, UQCR11, UQCRC2, UQCRFS1, UQCRQ, VKORC1, XAF1, XBP1, XPA, YIF1A, ZC2HC1A, ZFAND5, ZFP36, ZFP36L1, ZFP36L2, ZNF644

Column: 12943_2021_1419_MOESM16_ESM.xls-C9_FB-2-Unnamed_0; 12943_2021_1419_MOESM16_ESM.xls-C9_FB-2-Gene
Caption: the type-1-associated chemokines CXCL9 and CXCL10 in myeloid cells, fibroblasts and endothelial cells (Tables S14-S**15**)  Additional file 16: Table S15
Genes (637): ABCA8, ACAP2, ACTB, ACTR10, ACTR3, ADAMDEC1, ADAMTS5, ADM, AGPAT2, AK3, ALDH2, ALDOA, ALG3, ALG8, ANGPTL2, ANGPTL4, ANP32B, ANPEP, ANXA1, ANXA11, ANXA6, AOX1, AP2S1, AP3S1, APOD, APP, APRT, AQP1, ARF4, ARF5, ARHGDIB, ARL6IP4, ARPC1B, ASS1, ATF5, ATOX1, ATP5F1E, ATP5MC1, ATP5MC3, ATP5MF, ATP5MJ, ATP5MK, ATP5PD, ATP5PF, ATP6AP1, ATP6V0B, ATP6V0E1, ATP6V1G1, AUP1, AURKAIP1, B2M, BATF3, BCL3, BGN, BNIP3, BOLA3, BST2, BTG1, C19orf53, C1QTNF1, C1R, C1S, CALD1, CALU, CAPNS1, CAPZA2, CAPZB, CATSPERZ, CAVIN1, CCDC107, CCDC80, CCDC85B, CCL18, CCL26, CCL5, CCN1, CCN2, CCN5, CCND1, CCT2, CD151, CD3E, CD40, CD44, CD59, CD63, CD74, CD81, CDC42EP2, CDH13, CDK2AP2, CDKN1A, CFH, CFL1, CHI3L2, CHL1, CIAO2B, CIMAP1B, CKAP4, CLIC1, CLIC4, CLU, CNIH1, CNIH4, CNN3, COL12A1, COL15A1, COL27A1, COL3A1, COL6A2, COL6A5, COL6A6, COPE, COPS6, COPS8, COPS9, CORO1A, COX17, COX5A, COX5B, COX6A1, COX6B1, COX7A1, COX7A2, COX7B, COX8A, COXFA4, CPXM1, CRABP1, CRABP2, CRIP1, CRISPLD2, CRYAB, CST3, CSTB, CTSB, CTSC, CTSH, CTSK, CTSL, CXCL1, CXCL10, CXCL13, CXCL14, CXCL9, CYB5A, CYC1, CYCS, CYP26B1, CYP7B1, DAD1, DBNDD2, DDIT4, DDT, DDX21, DNAJB1, DNAJB11, DNAJC4, DPT, DPYSL2, DUT, DYNLL1, EDEM2, EEF1A1, EEF1G, EEF2, EFEMP1, EIF1, EIF1AX, EIF3F, EIF3L, EIF4G2, ELOB, ELOC, EMD, EMP1, EMP2, EMP3, ENG, ENO1, ENY2, EPAS1, ERH, ETHE1, F10, F2R, FAM20C, FBN1, FGF7, FGL2, FHL1, FILIP1L, FKBP1A, FKBP2, FLT3LG, FN1, FNBP1, FRMD6, FSTL1, FSTL3, FTH1, FUOM, FYB1, G0S2, GADD45GIP1, GALNT15, GAPDH, GBP1, GBP2, GBP4, GEM, GFPT2, GGCT, GLDN, GLIPR1, GLIS3, GLRX, GLUL, GNG10, GNG5, GPX3, GTF3A, GUK1, H1-4, H3-3B, HDAC2, HEBP1, HIF1A, HIGD1A, HLA-A, HLA-B, HLA-C, HLA-DPB1, HLA-DQA1, HLA-DRA, HLA-E, HM13, HMGN1, HNRNPDL, HP1BP3, HPGD, HS6ST1, HSD11B1, HSD17B10, HSD3B7, HSP90B1, HSPA1A, HSPA1B, HSPA5, HSPB1, HSPD1, HSPE1, HSPH1, HTRA3, HYOU1, IER3IP1, IFI27, IFI44L, IFIT3, IFITM1, IFITM2, IFITM3, IGF1, IGFBP3, IGFBP4, IGFBP5, IGFBP6, IGFBP7, IKBIP, IL15RA, IL1R1, IL33, IL4I1, IMP4, ISCU, ISG15, ISLR, ISOC2, ITIH5, ITM2B, KCNK4, KRT1, KRT10, KRT16, KRT6A, KRTCAP2, LAMTOR2, LAMTOR5, LDHA, LGALS1, LGALS9, LMAN1, LMAN2, LMCD1, LMNA, LNX1, LRP1, LRRC59, LRRFIP2, LSAMP, LSM7, LUM, LY6D, MAFB, MANF, MAOB, MAP1LC3A, MAP1LC3B, MAP3K8, MAPKAPK2, MASP1, MDK, MEDAG, METRNL, METTL26, MFAP4, MFAP5, MFGE8, MGP, MGST1, MGST3, MICOS10, MICOS13, MIF, MME, MRGPRF, MRPL27, MRPL32, MRPL36, MRPL41, MRPL52, MRPS12, MRPS34, MT-ATP6, MT-CO1, MT-CO3, MT-ND1, MT-ND4, MT1A, MT1E, MT1F, MT1G, MT1H, MT1M, MT1X, MT2A, MTHFD2, MTLN, MYC, MYL6, MYL9, NACA, NAMPT, NCOR1, NDFIP1, NDRG1, NDUFA11, NDUFA13, NDUFA6, NDUFAF3, NDUFB11, NDUFB2, NDUFB7, NDUFS5, NDUFS6, NEDD8, NFIA, NHP2, NME1, NME2, NNMT, NOP10, NOP16, NOP53, NR4A1, NRP2, NT5C, NTMT1, NUCB2, OAZ1, ORMDL2, OSMR, OST4, OSTC, P4HA1, P4HA2, PALLD, PAM16, PAPPA, PCSK1, PDCD5, PDIA3, PDIA4, PDPN, PFDN2, PFN1, PGK1, PGLS, PHB1, PHC2, PHF11, PHLDA2, PHPT1, PITHD1, PKM, PLA2G2A, PLAUR, PLOD2, PLP2, PLSCR1, PMP22, PNISR, POLR2F, POLR2L, POMP, PPA1, PPIB, PPIC, PPP1CC, PRDX4, PROCR, PRRX2, PRSS23, PSAP, PSMB3, PTGDS, PTGES, PTPN2, PTRH2, PTX3, PXDC1, PYURF, RAB10, RAB32, RAB4A, RABAC1, RAN, RANBP1, RARRES2, RBP5, RBX1, RCN1, RCN3, REEP5, RER1, RETREG1, REXO2, RHOC, RNASEH2C, RNF181, RNH1, ROMO1, RPL13, RPL13A, RPL17, RPL18, RPL22L1, RPL24, RPL26, RPL27A, RPL29, RPL3, RPL30, RPL34, RPL35A, RPL37, RPL39, RPN1, RPN2, RPS14, RPS15A, RPS17, RPS18, RPS2, RPS20, RPS27, RPS29, RPS3, RPS3A, RPS4X, RPS6, RPS9, RRAGA, RSU1, S100A10, S100A11, S100A16, S100A4, S100A6, S100A8, SAR1A, SAT1, SDCBP, SEC61A1, SEC61B, SEC61G, SELENOH, SELENOK, SELENOM, SELENOP, SELENOS, SELENOW, SERF2, SERPINF1, SERPING1, SERPINH1, SFRP2, SFT2D1, SH3BGRL3, SHC1, SLC16A7, SLC1A5, SLC25A3, SLC29A1, SLC35B1, SLC38A5, SLC39A14, SLC39A8, SLC66A3, SLC9A9, SLCO2B1, SLIT2, SMARCB1, SNRPB2, SNRPD1, SNRPE, SNRPF, SNRPG, SNU13, SOD2, SOX4, SPARCL1, SPCS1, SPCS2, SPCS3, SPON1, SPTBN1, SPTSSA, SQSTM1, SRA1, SRI, SRM, SRPRB, SRPX, SRSF2, SRSF3, SRSF5, SSPN, SSR1, SSR3, SSR4, STEAP1, STEAP2, STEAP4, STMN1, STMN2, STMN3, STOM, SYNE1, SYNGR2, TAGLN, TBCA, TBCB, TGFBR3, THBS1, TIMM13, TIMM8B, TIMP1, TKT, TMA7, TMBIM4, TMBIM6, TMED10, TMED2, TMED5, TMED9, TMEM119, TMEM120A, TMEM150C, TMEM167A, TMEM176A, TMEM208, TMEM256, TMEM258, TMEM45A, TMEM50A, TMEM70, TMSB10, TNC, TNFAIP6, TNFRSF1A, TNFRSF21, TNFSF10, TNFSF13B, TNXB, TOMM5, TOP1, TPI1, TPM2, TPM3, TRAM1, TSC22D3, TSPAN4, TSPO, TUBA1B, TUBA1C, TUBB, TUBB2A, TUBB3, TUBB4B, TUBB6, TWIST2, TXN, TXNDC17, TXNIP, UAP1, UBD, UBE2N, UBL5, UGDH, UNC50, UQCC2, UQCR10, UQCR11, UQCRFS1, UQCRQ, VAMP5, VCAN, VDAC1, VIM, YBX3, YIF1A, ZDHHC9, ZEB2, ZFP36L2, ZNF593, ZNRD2

Column: 12943_2021_1419_MOESM16_ESM.xls-C10_MPh-1-Unnamed_0; 12943_2021_1419_MOESM16_ESM.xls-C10_MPh-1-Gene
Caption: the type-1-associated chemokines CXCL9 and CXCL10 in myeloid cells, fibroblasts and endothelial cells (Tables S14-S**15**)  Additional file 16: Table S15
Genes (413): A2M, ACP5, ACTB, ADA2, ADAMDEC1, AHNAK, AIF1, ALOX15, ALOX5, ANAPC11, ANP32B, ANXA1, ANXA4, AP2A2, AP2M1, AP2S1, APOC1, APOE, APRT, ARF4, ARF5, ARHGDIA, ARPC4, ASAH1, ATG3, ATP5F1E, ATP5MC1, ATP5MC3, ATP5ME, ATP5MF, ATP5MJ, ATP5MK, ATP5PD, ATP5PF, ATP6AP2, ATP6V0D1, ATP6V1B2, ATP6V1G1, AURKAIP1, B2M, BLOC1S1, BLVRA, BLVRB, BOLA3, BTF3L4, BTG1, CALM1, CALR, CAP1, CAPG, CAPN2, CAPNS1, CAPZA1, CCDC85B, CCL14, CCL17, CCL18, CCL23, CCL24, CCR1, CD209, CD300C, CD37, CD3E, CD74, CD83, CD84, CD99, CDK2AP2, CEBPB, CENPX, CFL1, CHCHD7, CHMP2A, CIB1, CLEC4A, CLEC4G, CLIC1, CLTA, CLTC, COPS9, CORO1A, COTL1, COX17, COX20, COX5A, COX5B, COX6B1, COX7A2, COX7B, COX8A, CPM, CREM, CRIP1, CST3, CSTB, CTSL, CTSS, CXCL10, CXCL13, CXCL14, CXCL16, CXCL9, CYP1B1, CYRIA, DAD1, DDAH2, DDX21, DNAJB1, DPH3, DYNLL1, DYNLT1, EEF1A1, EEF1G, EIF1, EIF2S2, EIF3F, EIF4EBP1, ELOB, ELOC, EMP1, EMP3, ENO1, ENY2, ETHE1, EVI2B, EVL, F13A1, FCER1G, FCGR2A, FCGR2B, FGL2, FKBP1A, FKBP2, FKBP5, FNIP2, FTH1, FTL, FYB1, GLUL, GNAI2, GNB2, GNG10, GNG5, GPNMB, GSTO1, GTF2A2, GTF2H5, GTF2I, GTF3C6, H1-10, HCFC1R1, HEXA, HLA-A, HLA-B, HLA-C, HLA-DMB, HLA-DOA, HLA-DPA1, HLA-DPB1, HLA-DQA1, HLA-DQB1, HLA-DRA, HLA-DRB1, HLA-DRB5, HLA-E, HMGN1, HSBP1, HSP90B1, HSPA1A, HSPA1B, HSPE1, HSPH1, IDH2, IFI27L2, IFITM2, IFITM3, IGF1, IGFBP4, IL32, IL7R, INSIG1, IRF1, IRF8, ISCU, ISOC2, ITM2A, ITM2B, JAML, JMJD1C, JUNB, KRT1, KRT10, KRT16, KRT6A, KRTCAP2, LAIR1, LAMTOR2, LAMTOR5, LAT, LDHA, LGALS1, LGALS9, LGMN, LMNA, LSM6, LSM7, LY96, LYVE1, LYZ, MAPKAPK3, MARCKS, MARCO, MERTK, METRNL, MICOS10, MICOS13, MIF, MMP9, MPEG1, MRC1, MRPL17, MRPL20, MRPL41, MRPL52, MRPL57, MRPS6, MS4A4A, MS4A7, MT-ATP6, MT-ND1, MT-ND2, MT-ND3, MT-ND4, MT-ND4L, MT1X, MT2A, MTLN, MYC, MYL6, MYO1G, NAA38, NDUFA13, NDUFA3, NDUFB11, NDUFB2, NDUFB3, NDUFB7, NDUFC2, NDUFS5, NDUFS6, NDUFV2, NDUFV3, NEDD8, NEURL2, NHP2, NIBAN2, NIFK, NINJ1, NME1, NME2, NOP10, NOP16, NOP53, NUCB1, NUDT16, OAZ1, OSBPL8, OST4, OSTC, OSTF1, P4HB, PA2G4, PDCD5, PDIA4, PDIA6, PDXK, PEPD, PFDN2, PFN1, PHPT1, PLEKHB2, PLGRKT, PLSCR1, PLTP, PMP22, PNISR, PNRC1, POLR2L, POMP, PPDPF, PPIB, PSAP, RAB31, RAB5C, RAC1, RAD23A, RANBP1, RAP1A, RBMS1, RBPJ, RBX1, RCAN1, REL, RGS2, RNASET2, RNF181, ROMO1, RPL13, RPL22L1, RPL35, RPL36, RPL39, RPLP2, RPN1, RPS15A, RPS17, RPS2, RPS27, RPS27L, RPS29, RPS4X, S100A10, S100A11, S100A4, S100A6, S100A7, S100A8, S100A9, SARAF, SAT1, SEC61B, SEC61G, SELENOP, SELENOT, SELENOW, SERF2, SERPINB1, SERPING1, SF3B5, SGK1, SH3BGRL3, SLA, SLC39A8, SLC40A1, SLC66A2, SLIRP, SNRPD1, SNRPD2, SNRPG, SNU13, SON, SPCS3, SPG21, SQSTM1, SRGN, SRM, SRSF5, SSB, STAB1, STAT1, SUCNR1, TBCA, TGFBI, THBD, TIMM10, TIMM13, TIMM8B, TIMP1, TLE5, TMA7, TMED2, TMEM167A, TMEM176A, TMEM230, TMEM256, TMIGD3, TMSB10, TMSB4X, TOMM5, TPM3, TPM4, TPT1, TSC22D3, TSPO, TTYH3, TUBA1C, TUBB, TXN, TXNDC17, UBD, UBL5, UFM1, UGP2, UPP1, UQCC2, UQCR10, UQCR11, UQCRQ, UTRN, UVRAG, VAMP5, VAMP8, VPS35, VSIG4, VSIR, WDR83OS, WSB1, YIF1A, YWHAE, YWHAG, ZNF593, ZNHIT1

Column: 12943_2021_1419_MOESM16_ESM.xls-C11_KC-2-Unnamed_0; 12943_2021_1419_MOESM16_ESM.xls-C11_KC-2-Gene
Caption: the type-1-associated chemokines CXCL9 and CXCL10 in myeloid cells, fibroblasts and endothelial cells (Tables S14-S**15**)  Additional file 16: Table S15
Genes (636): ACADVL, ACAP2, ACP5, ACTG1, ACTN1, ADAM15, ADI1, ADIPOR1, ADIRF, AIMP1, AK3, ALDH2, ALDH3A2, ALDOA, ANAPC5, ANGPTL4, ANP32B, ANXA1, ANXA2, APEX1, APOE, APP, AQP3, ARF5, ARL5A, ARL6IP4, ARLN, ARPC2, ASPG, ATF3, ATF5, ATP1B3, ATP2A2, ATP5F1A, ATP5F1B, ATP5F1C, ATP5IF1, ATP6AP1, ATRX, BCAS2, BCCIP, BCLAF1, BEX3, BNIP3, BTF3, BTG2, BTG3, BZW2, C19orf33, C1QBP, C1orf167, CA2, CALML3, CALR, CAMP, CAPNS2, CARHSP1, CASP1, CAV1, CBR1, CBR3, CCDC85B, CCL18, CCND1, CCT2, CCT3, CCT6A, CD24, CD47, CD55, CD59, CD9, CDC42EP1, CDH3, CDKN1A, CHP2, CIAO2B, CIMAP1B, CITED2, CKB, CLEC2A, CMTM6, CNBP, CNFN, COMMD9, COMT, COMTD1, COX4I1, COX5A, COXFA4L2, COXFA4L3, CRIP2, CST3, CSTA, CSTB, CTNNBIP1, CTSB, CTSD, CTSL, CXCL1, CXCL13, CXCL14, CYC1, CYP3A5, CYP51A1, CYSRT1, DAPL1, DBI, DCXR, DDIT3, DDIT4, DDX24, DDX46, DDX5, DECR1, DEFB4A, DEFB4B, DEGS1, DEGS2, DEK, DGCR6L, DHRS4L2, DHRS7, DNAJB6, DNTTIP2, DPP7, DRAP1, DSC2, DSG3, DSP, DTD1, DUOX1, DUSP1, DUSP2, DUSP23, DUT, DYNLL1, EEA1, EEF1A1, EEF1G, EGLN3, EIF3E, EIF3F, EIF3H, EIF3I, EIF3L, EIF3M, EIF4A3, EIF5, EIF5A, EMP1, EMP2, ENDOU, EPHB6, EPHX2, EPHX3, ERO1A, ESD, ETFA, ETHE1, EWSR1, EXOSC7, EZR, FAAP20, FABP7, FAM25A, FAM43A, FBXW7, FDFT1, FGFBP1, FGFR3, FKBP1A, FLNB, FNBP4, FNTA, FOS, FOSL1, FOSL2, FTH1, FUS, FXYD5, GADD45B, GADD45GIP1, GAPDH, GATA3, GATM, GBP1, GBP2, GID8, GINM1, GJA1, GJB5, GLUL, GNL3, GOLGA4, GPNMB, GPR15LG, GPX3, GPX4, GRSF1, GSTK1, GSTP1, GTF3A, GUK1, H1-10, H1-2, H1-4, H2AX, H4C3, HEBP2, HERC6, HES1, HIGD1A, HINT2, HLA-A, HLA-B, HLA-C, HLA-DPA1, HLA-DPB1, HLA-DRA, HLA-F, HMGA1, HMGB1, HMGCS1, HMGN1, HNRNPA1, HNRNPA2B1, HNRNPA3, HNRNPAB, HNRNPK, HOXA9, HP1BP3, HSBP1L1, HSP90AB1, HSPA1A, HSPA1B, HSPA2, HSPA5, HSPA8, HSPB1, ID1, ID2, ID3, IDH2, IDI1, IER2, IFFO2, IFI16, IFI27L2, IFI44, IFI44L, IFI6, IFIT1, IFIT3, IFITM1, IK, IL18, IL1R2, ILF2, IMPDH2, INPP1, INSIG1, IRF1, ISCU, ISG15, ITM2B, ITPKC, JTB, JUN, JUNB, KCTD1, KLC3, KLF5, KLK10, KLK13, KLK7, KRR1, KRT1, KRT10, KRT14, KRT16, KRT17, KRT2, KRT6A, KRT6B, KRT6C, LAD1, LAGE3, LAMTOR4, LAP3, LARP7, LARS1, LCE3D, LDHA, LDHB, LGALS3, LMNA, LMO4, LMO7, LRRFIP1, LRRFIP2, LTB4R, LTBR, LTF, LY6D, LY6E, LY6G6C, LYPD5, MACROH2A1, MAF, MAFB, MAGOH, MALL, MAP1LC3B, MAP2K2, MCUR1, MDH1, METTL26, METTL9, MIF, MKNK2, MMP28, MPG, MPST, MPZL2, MRPL3, MRPL41, MRPS26, MRPS34, MRPS6, MSMO1, MT-ATP6, MT-ND1, MT-ND3, MT-ND4, MT-ND5, MT-ND6, MT1G, MT1M, MT2A, MTDH, MX1, MYC, MYCBP2, MYDGF, MZT2A, MZT2B, NAA10, NACA, NAP1L1, NAPRT, NCBP2AS2, NCOR1, NDFIP1, NDRG1, NDUFA9, NDUFS2, NFE2L2, NFKBIA, NFKBIZ, NIBAN2, NINJ1, NMU, NOL7, NOLC1, NOP53, NOP58, NPEPPS, NPM1, NSG1, NUCLEOLIN, OAS1, OAT, OVCA2, OVOL1, OXA1L, P4HB, PALMD, PARP9, PDHB, PDIA3, PDIA6, PEBP1, PERP, PFN1, PGF, PGLS, PHF11, PHGDH, PI3, PITHD1, PKP1, PKP3, PLA2G2F, PLAT, PLBD1, PLK2, PLLP, PLSCR3, PMAIP1, PMP22, PMPCB, PNISR, PNN, PNPLA2, POLDIP2, POLR2C, PON2, PPHLN1, PPIA, PPIC, PPM1G, PPP1CC, PPP1R7, PRDX1, PRDX6, PRELID1, PRMT1, PRPF40A, PRSS22, PRSS27, PRSS3, PRSS53, PSAP, PSAT1, PSMA2, PSMA3, PSMA4, PSMA6, PSMB1, PSMB10, PSMB7, PSMB8, PSMB9, PSMD1, PSMD3, PSMD7, PSME1, PSME2, PUF60, PYURF, RAB10, RAB2A, RAB4A, RAB5IF, RANBP1, RASD1, RBM17, RBP1, REEP4, RHEB, RHOB, RHOC, RHOG, RIGI, RNF126, RNF144B, RNF149, ROMO1, RORA, RPL10A, RPL13, RPL13A, RPL14, RPL17, RPL21, RPL23, RPL23A, RPL27, RPL27A, RPL3, RPL30, RPL31, RPL35, RPL37A, RPL38, RPL4, RPL7, RPL9, RPS14, RPS18, RPS2, RPS20, RPS25, RPS27, RPS29, RPS3, RPS6, RPS9, RPSA, RRAGA, RSL1D1, RTCB, RTF1, S100A10, S100A11, S100A6, S100A7, S100A7A, S100A8, S100P, SACK1A, SAP18, SBSN, SCEL, SEC61B, SEC61G, SELENOP, SELENOW, SERF2, SERP1, SERPINB1, SERPINB12, SERPINB13, SERPINB4, SERPING1, SERTAD1, SF3B2, SF3B4, SFPQ, SH3BGRL, SH3BGRL3, SHFL, SIGMAR1, SLC25A39, SLC26A2, SLC26A9, SLC2A1, SLCO4A1, SLPI, SLURP2, SMAGP, SMAP1, SMARCB1, SMPDL3A, SNX2, SNX3, SOCS3, SOD1, SON, SOSTDC1, SOX4, SP100, SP110, SPRR1A, SPRR1B, SPRR2A, SPRR2D, SPRR2E, SPRR5, SQLE, SQSTM1, SRD5A1, SRD5A3, SRRM1, SRSF5, SRSF7, SSB, SSBP1, SSRP1, ST14, STAT1, STAT3, STOML2, SUCLG1, SYNE2, SYNGR2, TAGLN2, TAP1, TAX1BP1, TCEAL4, TFAP2A, TGFA, TGM1, THEM5, THRAP3, TINCR, TLCD3A, TM4SF1, TMA7, TMBIM1, TMED3, TMEM123, TMEM160, TMEM183A, TMPRSS4, TMSB10, TMSB4X, TNC, TNFAIP3, TOLLIP, TPI1, TPR, TRAP1, TRAPPC5, TRAPPC6A, TRIM22, TRIR, TSEN34, TSPAN3, TUBA1A, TUBB2A, TUSC2, TXN, TXNIP, U2SURP, UBA2, UBC, UBE2B, UBE2D1, UBE2D2, UBE2E3, UBE2L6, UBR4, UCK2, UGCG, UNC119, UQCRC2, UQCRFS1, VAPA, VEGFA, VKORC1, WDR43, XAF1, XBP1, XPA, XRCC6, YBX1, YWHAB, ZC2HC1A, ZDHHC3, ZFP36, ZFP36L1, ZFP36L2, ZNF385A, ZPR1

Column: 12943_2021_1419_MOESM16_ESM.xls-C12_KC-3-Unnamed_0; 12943_2021_1419_MOESM16_ESM.xls-C12_KC-3-Gene
Caption: the type-1-associated chemokines CXCL9 and CXCL10 in myeloid cells, fibroblasts and endothelial cells (Tables S14-S**15**)  Additional file 16: Table S15
Genes (469): ACAA1, ACAP2, ACTB, ACTR3, ADAM8, ADIRF, AHCY, AK1, AK3, ALDH2, ALDOA, ANGPTL4, ANP32B, ANXA11, ANXA8, AP2S1, APOE, APP, APRT, AQP3, ARID5B, ARPC1B, ATF3, ATF5, ATOX1, ATP1B3, ATP5F1E, ATP5MC1, ATP5MC3, ATP5ME, ATP5MF, ATP5MG, ATP5MJ, ATP5MK, ATP5PD, ATP5PF, ATP6AP1, ATP6V0B, ATP6V1F, AURKAIP1, BCAM, BLVRB, BOLA3, BTG2, BTG3, C11orf98, C12orf75, C1QTNF1, CA2, CARHSP1, CAVIN3, CBR3, CCDC124, CCDC85B, CCL27, CCN1, CCND2, CD151, CD37, CD3D, CD3E, CD47, CD52, CD55, CD59, CD63, CD9, CDK2AP2, CENPX, CFL1, CHCHD2, CIAO2B, CIB1, CIMAP1B, CISD1, CITED2, CLIC1, CNIH1, COPS9, CORO1A, COX5A, COX5B, COX6A1, COX6B1, COX7A2, COX7B, COX7C, COX8A, COXFA4, CRIP1, CRIP2, CSTB, CTBS, CTNNAL1, CTSB, CTSC, CXCL13, CXCL14, CYB5A, CYC1, DAPL1, DCTPP1, DDIT3, DDT, DDX5, DKK3, DPP7, DSP, DST, DUOXA1, DUSP1, DUSP2, DYNLL1, EBNA1BP2, EDF1, EEF1A1, EIF1AX, EIF3F, EIF3K, EIF4A3, EIF4EBP1, EIF6, ELOB, ELOVL1, EMP2, ENO1, EPHX2, ERRFI1, ETHE1, EWSR1, F12, FAAP20, FABP7, FGFR3, FKBP1A, FKBP2, FNBP4, FTH1, FTL, FUOM, FXYD3, FYB1, GADD45A, GADD45B, GADD45GIP1, GAMT, GAPDH, GFUS, GIMAP4, GJB5, GNG5, GPNMB, GSTM3, GSTP1, GUK1, H1-0, H1-4, H2AX, HIGD1A, HINT1, HLA-DPB1, HMGN1, HMGN2, HOXA9, HSBP1, HSBP1L1, HSD17B10, HSPA2, HSPD1, HSPE1, HSPH1, ID1, IDH2, IFI27, IFI44L, IFI6, IFITM1, IFITM3, INSIG1, ISOC2, ITGA6, ITM2A, ITM2B, JUN, JUNB, KRT1, KRT10, KRT14, KRT15, KRT16, KRT31, KRT6A, KRT6B, KRT6C, KRTCAP2, LAMTOR2, LAMTOR5, LAPTM5, LAT, LCP1, LDHA, LGALS3, LGALS7, LGALS7B, LIMD2, LRRC59, LRRFIP1, LRRFIP2, LSM7, LTB, LY6D, MAFB, MANF, MAP1LC3B, MBP, METTL26, MICOS10, MICOS13, MIF, MMP28, MPG, MPST, MPZL2, MRPL14, MRPL20, MRPL27, MRPL34, MRPL41, MRPL52, MRPL57, MRPS12, MRPS15, MRPS21, MRPS34, MRPS6, MT-ND1, MT-ND4, MT-ND5, MT1E, MT1G, MT1H, MT1M, MT1X, MT2A, MTCH2, MTLN, MX1, MYDGF, MYL6, MZT2A, MZT2B, NCBP2AS2, NDFIP1, NDUFA11, NDUFA13, NDUFA2, NDUFA6, NDUFAB1, NDUFB11, NDUFB2, NDUFB3, NDUFB4, NDUFB6, NDUFB7, NDUFC2, NDUFS5, NDUFS6, NDUFS7, NDUFS8, NEDD8, NFKBIA, NFKBIZ, NHP2, NIPSNAP2, NME1, NME2, NNMT, NOL7, NOP10, NOP16, NOP53, NR3C1, NT5C, OAT, OAZ1, ORMDL2, OST4, PA2G4, PAM16, PDAP1, PDCD5, PDIA3, PDPN, PDZK1IP1, PERP, PFDN6, PFN1, PGAM1, PGLS, PHLDA2, PITHD1, PKM, PLA2G2A, PLEKHJ1, PLGRKT, PLP2, PLSCR3, PMAIP1, PMP22, PNISR, POLDIP2, POLR2F, POLR2I, POLR2L, POMP, POP7, PPA1, PPDPF, PPIB, PPIC, PPM1G, PPP1CC, PSMA7, PSMB2, PSMB3, PSMB8, PSMD9, PSME2, PSMG1, PTGES, PTGES3, PTPRC, PTPRCAP, PYCARD, PYURF, RAB25, RAB4A, RAC2, RAN, RANBP1, RASD1, RBM17, RBX1, REXO2, RHOA, RHOB, RHOC, ROMO1, RPL13, RPL13A, RPL22L1, RPL3, RPL36A, RPLP2, RPS17, RPS18, RPS19BP1, RPS2, RPS20, RPS26, RPS27, RPS29, S100A10, S100A11, S100A14, S100A16, S100A2, S100A6, S100A8, S100A9, SAT1, SBSN, SEC61B, SEC61G, SELENOP, SELENOW, SEPTIN1, SEPTIN6, SERF2, SERP1, SERPINB1, SERPINB13, SERPINB3, SERPINB4, SERPINF1, SFN, SFT2D1, SH3BGRL3, SLC25A5, SLC39A1, SLPI, SMARCB1, SMIM12, SNRPG, SNU13, SON, SOX4, SPINT2, SPNS1, SPRR1B, SQSTM1, SRA1, SRSF2, SRSF5, SSR4, STEAP1, STEAP4, SUB1, SYNE2, TACSTD2, TAGLN2, TBCA, TFDP2, TGFBI, THBS1, TIMM13, TIMM8B, TIMP1, TINCR, TKT, TMA7, TMBIM1, TMED10, TMED2, TMEM123, TMEM141, TMEM160, TMEM208, TMEM258, TMSB10, TNC, TNFRSF18, TOMM22, TOMM5, TPI1, TPPP3, TRAPPC5, TRIR, TRMT112, TSHZ2, TSPO, TUBA1A, TUBB2A, TUBB6, TXN, TXNDC17, TXNIP, TYMP, UBC, UBE2J2, UBL5, UQCC2, UQCR10, UQCR11, UQCRFS1, UQCRH, UQCRQ, VDAC1, VDAC2, VSNL1, WFDC5, XAF1, XBP1, YIF1A, ZFAND5, ZFP36, ZFP36L1, ZFP36L2, ZNF593

Column: 12943_2021_1419_MOESM16_ESM.xls-C13_TC-7-Unnamed_0; 12943_2021_1419_MOESM16_ESM.xls-C13_TC-7-Gene
Caption: the type-1-associated chemokines CXCL9 and CXCL10 in myeloid cells, fibroblasts and endothelial cells (Tables S14-S**15**)  Additional file 16: Table S15
Genes (64): AIF1, ANPEP, APOBEC3A, APP, ATF5, ATP5F1E, C1orf162, CD74, CLEC4A, CSTB, CXCL13, FCER1G, FTH1, FTL, FUS, GABARAP, GCA, GLUL, HACD1, HLA-DPA1, HLA-DPB1, HLA-DRA, HLA-DRB1, HMGN1, IFITM3, LGALS1, LGALS3, LYZ, MPEG1, MS4A4A, MS4A6A, MT-ND4, MT2A, NAIP, PFN1, PLP2, PPIA, PRDX1, RANBP1, RNASE1, RPL13, RPL13A, RPL28, RPL39, RPL7, RPS15A, RPS18, RPS2, RPS29, S100A10, S100A11, S100A12, S100A4, S100A6, S100A8, S100A9, SEC61B, SERPINA1, SH3BGRL3, TGFBI, TMSB10, TYROBP, VCAN, VIM

Column: 12943_2021_1419_MOESM16_ESM.xls-C14_EC-1-Unnamed_0; 12943_2021_1419_MOESM16_ESM.xls-C14_EC-1-Gene
Caption: the type-1-associated chemokines CXCL9 and CXCL10 in myeloid cells, fibroblasts and endothelial cells (Tables S14-S**15**)  Additional file 16: Table S15
Genes (429): ABLIM1, ACAP2, ACTB, ACTG1, ACTR3, ADAMTS1, ADAMTS9, ANAPC11, ANGPT2, ANP32B, ANXA2, AP2S1, APRT, ARF5, ARHGAP29, ARL2, ATF3, ATF5, ATOX1, ATP5F1E, ATP5MC1, ATP5MC2, ATP5MF, ATP5MK, ATP5PF, ATP6V0B, ATP6V1F, AURKAIP1, BCR, BEX3, BLVRB, BOLA3, C1QTNF1, CALD1, CAPNS1, CCDC124, CCDC3, CCDC85B, CCL23, CCT5, CCT7, CD151, CD34, CD3E, CD59, CD63, CD74, CD93, CDC26, CENPX, CFL1, CHCHD2, CHMP2A, CIAO2B, CLEC14A, CLEC3B, CLIC1, CLIC4, CNIH1, COA4, COL4A2, COMMD6, COPS6, COPS9, CORO1A, COX14, COX16, COX20, COX5A, COX5B, COX6A1, COX6B1, COX7A1, COX7A2, COX8A, COXFA4, CPXM2, CRIM1, CRIP1, CSRP2, CST3, CSTB, CTNNAL1, CTSC, CTSH, CXCL13, CYGB, CYP1B1, CYYR1, DDIT4, DDT, DDX21, DEPP1, DPYSL2, DUSP1, DUSP23, DYNLL1, EBNA1BP2, ECSCR, EDN1, EEF1A1, EEF1B2, EHD2, EIF2S2, EIF3J, EIF4EBP1, ELOB, ELOC, ENO1, ENY2, EPAS1, ESAM, EVA1C, FAM107A, FAM120A, FAM167B, FAU, FBLN2, FKBP11, FKBP1A, FKBP2, FKBP5, FLNA, FLNB, FNBP1, FSTL1, FTH1, FTL, FYB1, GADD45A, GADD45B, GADD45GIP1, GAPDH, GBP4, GGCT, GNG5, GSTP1, GTF2A2, GTF3C6, H1-0, H1-10, HIGD1A, HLA-A, HLA-DPB1, HLA-DRA, HLA-E, HMGN1, HMOX2, HSBP1, HSPA2, HSPD1, HSPE1, HSPG2, HSPH1, ID3, IER2, IFI44L, IFIT3, IFITM2, IFITM3, IGFBP3, IGFBP7, IMP4, IRF1, ITGA5, ITM2B, JUN, JUNB, KCTD12, KRT1, KRT10, KRT16, KRT6A, KRTCAP2, LAMTOR2, LAMTOR5, LCN6, LDHA, LGALS1, LRRFIP1, LRRFIP2, LSM3, LSM7, LYRM1, MANF, MAP1LC3A, MAP1LC3B, MCTS1, MEF2A, MICOS10, MICOS13, MIF, MKKS, MMRN1, MPZL2, MRPL11, MRPL13, MRPL17, MRPL20, MRPL24, MRPL32, MRPL33, MRPL36, MRPL41, MRPL52, MRPS12, MRPS16, MRPS6, MSN, MT-ATP6, MT-CO1, MT-ND4, MT1E, MT1M, MT1X, MT2A, MTCH2, MTLN, MYDGF, MYH9, MYL12A, MYL12B, MYL6, MYL9, NAA38, NAMPT, NANS, NDFIP1, NDUFA11, NDUFA13, NDUFA3, NDUFAB1, NDUFAF2, NDUFAF3, NDUFB11, NDUFB2, NDUFB3, NDUFB6, NDUFB7, NDUFC2, NDUFS6, NDUFV2, NEDD8, NFKBIZ, NHP2, NIFK, NME1, NME2, NNMT, NOP10, NOP16, NOS3, NUAK1, NUDCD1, NUDT16, OAZ1, ORMDL2, OST4, PA2G4, PDCD5, PDIA3, PDLIM1, PERP, PFDN2, PFN1, PGK1, PGLS, PIK3IP1, PIK3R3, PITHD1, PKIG, PLK2, PLP2, PLSCR1, PLSCR4, PNP, PNRC1, POLR2L, POMP, PPIA, PPIB, PRDX1, PRDX4, PSMA7, PSMB2, PSMB3, PSMB5, PTP4A3, PXDN, PYURF, RAB13, RABAC1, RAMP2, RAN, RANBP1, RBM8A, RBX1, RDX, REXO2, RGS16, RNF181, ROMO1, RPL22L1, RPL28, RPL36, RPL36A, RPL39, RPL41, RPLP0, RPLP1, RPLP2, RPS10, RPS12, RPS13, RPS15, RPS16, RPS17, RPS2, RPS21, RPS26, RPS28, RPS8, RPSA, RRAGA, RUVBL1, S100A10, S100A11, S100A6, S100A8, SARAF, SAT1, SCARB1, SEC61B, SEC61G, SELENOH, SELENON, SELENOW, SELP, SEMA3F, SERF2, SERP1, SERPINE1, SERPING1, SH3BGRL3, SHC1, SLAMF1, SLC25A3, SLC25A5, SLC2A3, SLC38A2, SLC39A1, SLCO2A1, SLCO4A1, SLIRP, SMAD1, SNCA, SNCG, SNRPD1, SNRPE, SNRPF, SNRPG, SNX3, SOD2, SPCS3, SPTBN1, SQSTM1, SRI, SRM, SRSF5, SSBP1, SSR3, SSR4, STAB1, STOM, SYNGR2, TAGLN, TAGLN2, TBCA, TGM2, THBS1, TIMM10, TIMM13, TIMM8B, TIMP1, TKT, TM9SF3, TMA7, TMEM14A, TMEM160, TMEM256, TMEM258, TMSB10, TMSB4X, TNC, TNFSF10, TOMM5, TRAPPC1, TRMT112, TSC22D1, TSPAN13, TSPAN7, TSPO, TUBA1C, TUBB6, TXN, TXNDC17, TXNIP, TXNL1, UBE2J1, UBE2N, UBL5, UPP1, UQCC2, UQCR10, UQCR11, UQCRFS1, UQCRQ, VCAN, VDAC1, VDAC2, VIM, VWF, YIF1A, YWHAH, ZFP36, ZFP36L1, ZFP36L2, ZNF593, ZYX
